Source: Rummagene, which extracts columns of genes from supplementary tables. Genes are given as human symbols even where the study used another organism, and not in the table's order.

Genes (1219): UBE2G2, CAMK2D, CALR, IL17A, ITIH4, PAFAH1B2, ICOS, FST, EPHB6, KDR, RBM39, TFF3, DKK4, ADSL, CFL1, SSRP1, CAPG, SLC25A18, KIR2DL4, SFTPD, NTRK1, IL7R, MCL1, PRDX1, YWHAZ, TPI1, PDE5A, TG, CLC, JAM3, MSTN, TNFRSF12A, NOTCH2, ARTN, HAMP, SERPINA7, ZAP70, HPGD, CCL21, PTEN, MEPE, CDH5, HSPD1, CTF1, MPL, ADAM12, FGF9, EFNB1, CA3, IL5RA, MRC2, PGD, YES1, CKAP2, TNFSF9, HMOX2, CSF1R, BTK, ROR1, ZNRF3, CAST, JAG1, MBL2, HSPB1, SEMA6A, IL37, LRPAP1, FGF12, B2M, EIF5, AHSG, CCL18, CDH6, SFN, MATK, FGF19, LBP, IL5, LRP1B, IL23R, LGALS8, MMP14, HBEGF, BMP1, HNRNPA2B1, SPINT1, HGF, ECM1, ESR1, CTSZ, DSCAM, LAG3, PEX5, AMIGO2, PTK6, ULBP2, SUMO3, EFNA2, CHI3L1, TNFRSF10D, ULBP3, CCL20, IGFBP4, PRKCI, CFHR5, TNFRSF21, BCL2A1, IGF1R, MMP3, IL13RA1, CLEC4M, DNAJB1, AURKA, IL1R1, SEMA6B, TIE1, MYBPC1, MAPKAPK3, H2AC25, TKT, TGFBI, CHKB, NRXN3, LCK, PI3, TNFRSF17, PSMD7, EFNB3, NPPA, SPHK1, VEGFC, TNNI2, NGF, CYP3A4, PTPN6, REG4, IL3, SCARB2, LYZ, CLEC11A, ABL2, MMP9, RTN4R, ERAP1, PDE3A, EPHA5, GRK2, CAMKK1, HIF1A, GRB2, ERP29, REN, IL9, SPP1, TYK2, PDGFRB, AMH, ANGPTL4, CCN4, EIF4EBP2, OPCML, PA2G4, GCG, FLT3LG, DHH, BMPER, MMP2, CD177, SNX4, LDLR, PGLYRP1, CCL15, STAB2, PECAM1, PDCD1LG2, IL22RA1, FCN3, ANXA5, IL20, BCL2, PCSK7, NR3C1, PRKCZ, HS6ST1, FABP3, ICOSLG, CLEC7A, P4HB, ACY1, ASGR1, SELL, LSAMP, GOT1, EPHB4, ACVRL1, PTPN2, MATN2, ROBO2, HAAO, NTF3, RXFP1, EFEMP1, KPNA2, ARID3A, LCMT1, NRXN1, CD27, HJV, TNFSF13B, HK2, ADCYAP1, MAP2K2, TNFSF4, FGFR1, CDH15, CNTN2, CCL26, SERPINE1, SOD3, CA2, CCL1, RPS3, EIF4H, GSN, THBS2, CDH12, ALDOA, CD226, NCK1, SIGLEC6, CXCL13, GSTP1, CST1, IL27RA, CDC37, TIMP2, DLL1, LY9, DYNLL1, STAT3, PTK2, TIMP1, IGF2R, PES1, JAK2, F10, BCL2L1, HCK, TSLP, CD22, CST7, SERPINE2, YWHAB, COLEC12, MMP13, SERPINA5, PTPN11, TFF1, CD209, TNFRSF6B, ADAMTS5, PARK7, NCR2, HSPA1A, IDE, CLIC1, F9, DPP7, KLK8, GH1, HNRNPK, H2BC21, IL25, LGALS9, HK1, LPO, IL2RA, H3C1, MMEL1, NUDCD3, AKT2, HGFAC, PPBP, LIN7B, CTSV, CTSE, CAT, IL6ST, IL19, TPM2, LGALS7, PSMA2, CKB, GZMH, PGK1, MAPK1, IL17RB, ARG1, BGN, INS, LEP, S100A12, IL34, PLG, FGF16, PDGFC, NPPB, GAPDH, IL1R2, RSPO3, SORCS2, IL20RA, ADAMTS13, TIMP3, FOLH1, GFAP, PRTN3, MDK, KLK5, LGALS4, ENTPD1, LYVE1, ERBB2, NRP1, KPNB1, IL1B, COL18A1, TAGLN2, PROK1, IL33R, THPO, PTGS2, PDPK1, FUT5, ECE1, TGFB1, KLK14, GFRA3, BCAR3, PLAT, S100A7, SLITRK5, CD200, HSD17B1, HDAC8, KLK11, IL22, KIRREL3, TNFRSF18, SBDS, SLITRK1, CXCL6, JAM2, CRIPTO, TPM1, PGAM1, IFNA7, YWHAE, AFP, GDI2, VEGFD, SNCA, PSME3, EPHA10, FGR, MAPK12, CTSA, TPT1, NAGK, PRL, BCAN, ESM1, KLKB1, CCL16, CASP10, TP53, MUC1, DCN, CD109, CA6, CCL8, PPY, THBS4, PLAUR, SCARF1, CYCS, PLA2G2E, NTN4, HAPLN1, ARSA, AIP, BMP10, BTC, LRRTM3, SOST, CFH, CCL17, KEAP1, COTL1, NR1D1, IL18RAP, SLAMF7, CPE, GDNF, GFRA1, MAPK13, GPI, ING1, GCKR, EPB41, CSF3R, DAPK2, FCN1, FYN, CSNK2A1, BCL2L2, HP, SCGB2A1, TGM3, CDH2, THBS1, CMA1, NSFL1C, PDGFRA, F3, HRG, BCAM, GDF11, LEPR, CD63, CFB, LDHB, PLXNC1, SHBG, CCL19, APOL1, DCTPP1, PTHLH, GP1BA, ABL1, SOD1, MMP7, APOM, PRLR, FLRT3, AURKB, PLA2G1B, MET, C7, BPI, KAT6A, PLA2G5, APP, OAS1, IL4, KREMEN2, CPB2, PON1, IL10RB, NTRK3, GPC3, ELANE, TFPI, FGFR2, CST2, EFNA4, NRCAM, CTSC, PRKCQ, IL1RAP, IL17B, LILRB1, TNFRSF13C, STAT6, CD4, SERPINA1, MMP8, AKR1A1, BMX, IL17RD, ACVR1B, CTSG, ENPP7, KNG1, AMN, CTSS, CASP3, PAK5, INHBA, CAMK1, PIAS4, IMPDH1, ENO1, GRP, UNC5D, CPNE1, ADGRG5, NCR1, TYRO3, IGFBP5, MBD4, CCL3, BAD, LRIG3, FETUB, SIGLEC1, WNT7A, CADM1, NOG, PIANP, C1QBP, FGF2, IL17F, ADM, CCL25, IL12RB2, SECTM1, MAPK9, LRP1, MSLN, UBB, NLGN4X, HSP90AB1, FABP1, FASLG, ISG15, F2, STAT1, CXCL11, OLR1, NAAA, PDE9A, FGFR3, ACP5, CD55, RPS27A, CD47, PRDX6, HIPK3, APCS, CCL4L1, LTA4H, XCL1, ICAM5, PRSS3, GDF2, FAS, TNC, IL12RB1, UFC1, CHGA, CSF3, FGF18, PCSK9, CCL27, DSC3, CBX5, CCL23, FAM3D, FGF17, MED1, UBE2N, UNC5C, TLR4, C5, HIBADH, CRLF2, KRAS, STX1A, RPS6KA5, PLA2G2A, CD80, CD84, CNTN5, FCGR1A, STK17B, MMP10, CD274, DKK1, GHRL, ERBB4, SERPINA4, CD48, PLK1, ANK2, PLA2G10, TNF, CRYZL1, OCIAD1, NRG1, F7, HEMK2, CASP2, HPX, PDGFA, HNRNPAB, MAPK8, CD33, PTN, KIT, AGER, RAC1, ENO2, GPC2, TNFRSF10B, CA13, TNNT2, DCTN2, ANGPT1, CNTFR, PSMA6, SEZ6L2, IL3RA, VCAM1, PAK6, IL4R, IL36A, CCL22, UCHL1, NRG4, EIF4G2, RPS3A, LMNB1, TNFAIP6, NANOG, CTSH, SLPI, ACE2, RGMB, ENTPD5, ANP32B, GSTA3, BRF1, LRP8, CCL24, USP25, IL17RA, HMGN1, CKM, IFNGR2, KIF23, PRSS22, C2, CLU, CXCL12, CDH3, CHL1, ARSB, IMPDH2, SIGLEC9, GZMA, CD59, LYPD3, PTPN1, PPA1, PRDX5, STC1, JAG2, IFNAR1, BMP7, CAMK1D, GPC6, SELP, F11, CD5L, WFIKKN2, OSM, AZU1, GDF15, GHR, CLEC1B, AKR7A2, CXCL5, CDH1, LMAN2, MIF, RAN, IL10, MICB, DBNL, IL17RC, SET, PPIA, EHMT2, ACP1, XRCC6, CHST2, CA4, CCL3L1, PDE11A, CCN6, MST1, BMP6, CD200R1, HMGB1, F5, INSR, ACAN, SEMA3A, STUB1, GP6, FAP, CXCL9, APOD, CFI, RSPO4, IFNL1, ICAM2, SAA1, BGLAP, MAP2K4, CSRP3, KLRK1, PLXNB2, DPT, PTH, HSPA8, TNFSF8, NME1, IFNG, WFIKKN1, LTBP4, ADGRE2, MSN, PAPPA, DDR1, TGFB2, CD207, EPHA2, SELE, PPIF, GPC5, PCNA, FER, JAML, AFM, FLRT2, HHLA2, MMP1, SIGLEC7, H1-2, IL13, PPIB, LYN, HTRA2, CSK, CA9, FGF10, CA7, IL24, BID, MAP2K3, YWHAQ, GRAP2, CNTN1, NID2, BIRC3, CTSF, EIF4A3, APOE, FGG, PKM, IL36B, UBE2I, TPM4, ANGPT4, CADM3, CCL13, ADAM9, LGALS3, TPSG1, TNFRSF19, WNK3, PRSS27, CCDC80, TNFRSF4, IFNA10, PRKCD, IL22RA2, DDX19B, EPS15L1, LGMN, NTRK2, CDON, AIF1, DSG1, ARPP19, CSF2, CCL5, SIRPA, DDC, CCN2, SIGLEC14, SPOCK1, SPTAN1, IGFBP2, FRZB, MICA, FLRT1, CAMK2A, PF4, EFNA5, SYNCRIP, S100A4, CTLA4, PDE7A, MASP1, CEBPB, STK16, BSG, LY86, SPINT2, ESAM, LRRTM1, LRRK2, MATN3, BOC, SERPING1, TNFSF12, PYY, SMPDL3A, TXNDC12, KIR3DL2, C3, IL2RG, CRK, PROC, EDA2R, CHST6, EGF, ANG, POR, CNDP1, SCT, CMPK1, TLR2, IL17D, GAS1, TGFBR2, TGFB3, SPARCL1, RETN, EGFR, BST1, CTSD, ENG, KLK3, MST1R, PPIE, LCORL, RSPO2, TGFBR3, LTF, PRKCA, AGR2, WIF1, RPS7, ERBB3, TNFRSF11B, SERPINA6, KLK6, SEMA5A, AREG, NTN1, RPSA, FCER2, GRN, CST3, FGF5, SIRT2, EDAR, HINT1, RPS6KA3, SPOCK2, KLK12, NCR3, DKKL1, C1R, ICAM3, IGFBP1, S100A6, CRP, FCAR, PDXK, RNF43, L1CAM, DNAJC19, PDK1, NACA, FGF1, NTF4, CCL28, MMP16, FCGR2B, ICAM1, MRC1, BIRC5, A2M, FAM107A, CD163, KRT18, CD300C, PGF, SERPINF1, GNS, TYMS, SCARF2, SHH, PLCG1, APOA1, LIFR, GDF9, VTN, CST4, SLAMF6, PFDN5, CHRDL1, TNFRSF10A, EEF1B2, PLAU, PSMA1, DYNLRB1, IL15RA, NMT1, TNFRSF11A, EFNA3, PDIA3, ATP5PO, RB1, LILRB2, CFP, TPSB2, IBSP, BMPR2, LUM, LCN2, UBC, IL1A, PIM1, ULBP1, SERPINC1, RAC3, EREG, LTA, SPARC, PRKACA, IFNA2, SMOC1, GPT, METAP1, SHC1, IL11, HDGFL2, RAD51, FGF23, ASAH2, VSIR, NAPA, RET, SRC, UBE2L3, JUN, IDUA, TNFRSF9, CDKN1B, OMD, SOD2, VWF, MAPK14, SPON1, VIP, CXCL8, RNASEH1, CD93, TNFRSF1A, ETHE1, MAPK11, MFGE8, TOP1, IL18R1, BCL6, DYRK3, PRSS2, NOTCH1, CXCL1, ISLR2, PIGR, SH2D1A, NCAM1, FAM107B, VEGFA, MAPKAPK2, CD86, PEBP1, IL36R, PAK3, VTA1, GREM1, PRSS1, EFNB2, ADAMTS1, PSME1, BIRC7, NXPH1, FGF8, ADAMTS4, TEK, DUSP3, ANGPT2, CTSB, IL10RA, EPOR, CNTF, PDE2A, POSTN, AGT, SERPIND1, KIR3DS1, SFRP1, GNLY, LAYN, MSR1, STIP1, TK1, FSTL1, AK1, MFRP, KLK4, FN1, APOB, IGFBP3, TPO, CCL11, CD244, CRELD1, TNFRSF13B, LTBR, IL1RN, SGTA, NAMPT, MIA, S100A9, CD36, PGM1, IL6, IGF1, IL1RAPL2, CD83, DIABLO, CD38, UFM1, CCNB1, TNNI3, GZMB, CST5, TMPRSS15, VAV1, SMAD3, RARRES2, RASA1, EPHB2, DDR2, CXCL16, CHST15, FCGR3B, MAPT, ADAMTS15, CSF1, KYNU, CA1, ADIPOQ, TBK1, GDF5, SERPINF2, SMAD2, C6, TNFSF15, IL18BP, FCRL3, NME2, TEC, COMMD7, CNDP2, TNFSF11, FGF6, FLT3, CNTN4, AGRP, FABP5, PROS1, CHEK1, MPO, LGALS3BP, NEGR1, FGF4, PRKCG, ATP5F1B, CDC42BPB, PIK3CG, EDA, MYC, ANXA6, PDGFB, SST, FGF7, RGMA, IL2, COLEC11, ANGPTL3, DLL4, KLRF1, MMP12, ANXA1, MDM2, ENTPD3, GPD1, CFC1, SNRPF, ALCAM, CFD, TACSTD2, ROBO3, PPID, ALB, CHEK2, HMGCR, IFNGR1, IFNL2, GFRA2, SKP1, CAMK2B, CA10, IDS, EPO, C9, BMPR1A, CST6, FGF20, MDH1, HAT1, OLFM4, CRISP3, MAPKAPK5, LGALS2, TF, IGFBP6, MAPK3, IL7, METAP2, FLT4, SERPINA10, IL6R, CCL14, ESD, HSD17B10, RBP4, FCN2, PRKCB, RELT, TNFRSF14, FAM3B, PDE1A, DKK3, SNAP25, PDE4D, CCL2, TNFSF18, H2AZ1, XPNPEP1, FTCD, POMC, CRTAM, SEMA3E, PDXP, FUT3, MAP2K1, CHIT1, TFF2, AIMP1, TNFSF14, PPP3R1, FSTL3, DSC2, MMP17, CDNF, EIF5A, CCL7, EPHA1, IL16, COL23A1, TBP, CD40LG, IRF1, COL8A1, TNFRSF8, CD70, FCGR2A, NID1, ANXA2, CXCL10, NBL1, IFNB1, GPNMB, EPHA3, FGFR4, BDNF, MB, SERPINA3, KLK7, NOTCH3, CX3CL1, SPHK2, HAVCR2, IGFBP7, KLK13, PLA2G7, PSPN, REG1A, TNFRSF1B
Column: JCMM-23-5119-s004.xlsm-SOMAScan_full-EntrezGeneSymbol
Caption: twofold in episodic plasma relative to baseline (P < 0.05) (full list in Table **S1**)  Click here for additional data file

Paper: PMC6653644
